Source: Rummagene, which extracts columns of genes from supplementary tables. Genes are given as human symbols even where the study used another organism, and not in the table's order.

Genes (5): MKX TNC COL1A1 GAPDH DCN
Column: cells-10-00877.nxml--Gene_Symbol
Caption: decorin (DCN), tenascin (TNC), Mohawk (MKX) and the reference gene glycerin-aldehyde-3-phosphate-dehydrogenase (GAPDH) were used (**Table 2**)  Primers used to assess gene expressionCOL1A1DCNGAPDHMKXTNC

Paper: PMC8069541
